Gene lists read by software from the paper's tables and supplementary files (Rummagene). Names were converted to human gene symbols, whatever the organism studied; row order is not kept.

Genes (12): ABI3BP, ALCAM, CEP97, IMPG2, NFKBIZ, NXPE3, PCNP, RPL24, SENP7, TRMT10C, ZBTB11, ZPLD1
Column: CAM4-8-4565-s002.xlsx-Table_S6-Unnamed_1
Caption: Prefectural University of Medicine. Their clinicopathological features are shown in Table 1 and Table **S1**  Click here for additional data file

Genes (43): ABLIM3, ADRB2, AFAP1L1, ARHGEF37, ARSI, C5orf46, CAMK2A, CD74, CDX1, CSF1R, CSNK1A1, DCTN4, FBXO38, GRPEL2, HMGXB3, HTR4, IL17B, IRGM, JAKMIP2, MYOZ3, NDST1, PCYOX1L, PDE6A, PDGFRB, PPARGC1B, RBM22, RPS14, SCGB3A2, SH3TC2, SLC26A2, SLC6A7, SMIM3, SPINK1, SPINK13, SPINK14, SPINK5, SPINK6, SPINK7, SPINK9, SYNPO, TCOF1, TIGD6, ZNF300
Column: CAM4-8-4565-s002.xlsx-Table_S6-Unnamed_3
Caption: Prefectural University of Medicine. Their clinicopathological features are shown in Table 1 and Table **S1**  Click here for additional data file

Genes (13): BAG2, BEND6, COL21A1, DST, EYS, KHDRBS2, KIAA1586, LGSN, PHF3, PRIM2, PTP4A1, RAB23, ZNF451
Column: CAM4-8-4565-s002.xlsx-Table_S6-Unnamed_6
Caption: Prefectural University of Medicine. Their clinicopathological features are shown in Table 1 and Table **S1**  Click here for additional data file

Genes (29): ANGPTL5, ARHGAP42, BIRC2, BIRC3, CASP12, CCDC82, CEP126, CFAP300, CNTN5, DCUN1D5, DDI1, DYNC2H1, JRKL, MAML2, MMP1, MMP10, MMP12, MMP13, MMP20, MMP27, MMP3, MMP7, MMP8, MTMR2, PDGFD, PGR, TMEM123, TRPC6, YAP1
Column: CAM4-8-4565-s002.xlsx-Table_S6-Unnamed_7
Caption: Prefectural University of Medicine. Their clinicopathological features are shown in Table 1 and Table **S1**  Click here for additional data file

Genes (42): AK4, ALG6, ANGPTL3, ANKRD13C, ATG4C, C1orf141, CACHD1, CTH, DEPDC1, DIRAS3, DNAI4, DNAJC6, DOCK7, DYNLT5, EFCAB7, FOXD3, GADD45A, GNG12, IL12RB2, IL23R, INSL5, ITGB3BP, JAK1, LEPR, LEPROT, LRRC40, LRRC7, MIER1, NEGR1, PDE4B, PGM1, PTGER3, RAVER2, ROR1, RPE65, SERBP1, SGIP1, SLC35D1, SRSF11, UBE2U, WLS, ZRANB2
Column: CAM4-8-4565-s002.xlsx-Table_S6-Unnamed_8
Caption: Prefectural University of Medicine. Their clinicopathological features are shown in Table 1 and Table **S1**  Click here for additional data file

Genes (63): ATOH8, C2orf68, CAPG, CD8A, CD8B, CHMP3, CTNNA2, DNAH6, EIF2AK3, ELMOD3, FABP1, FAHD2A, FOXI3, GGCX, GNLY, IMMT, KCMF1, KCNIP3, KDM3A, KRCC1, LRRTM1, MAL, MAT2A, MRPL35, MRPS5, PLGLB1, PLGLB2, POLR1A, PROM2, PTCD3, REEP1, REG1A, REG1B, REG3A, REG3G, RETSAT, RGPD1, RGPD2, RMND5A, RNF103, RNF103-CHMP3, RNF181, RPIA, SFTPB, SH2D6, SMYD1, SPMIP9, ST3GAL5, SUCLG1, TCF7L1, TEKT4, TGOLN2, THNSL2, TMEM150A, TMSB10, TRABD2A, TRIM43, TRIM43B, USP39, VAMP5, VAMP8, ZNF2, ZNF514
Column: CAM4-8-4565-s002.xlsx-Table_S6-Unnamed_10
Caption: Prefectural University of Medicine. Their clinicopathological features are shown in Table 1 and Table **S1**  Click here for additional data file

Genes (56): ARPP21, AZI2, CCR4, CLASP2, CMC1, CMTM6, CMTM7, CMTM8, CNOT10, CRTAP, DCLK3, DYNC1LI1, EFHB, EOMES, EPM2AIP1, FBXL2, GADL1, GLB1, GOLGA4, GPD1L, KAT2B, KCNH8, LRRC3B, LRRFIP2, MLH1, NEK10, NGLY1, NKIRAS1, NR1D2, OSBPL10, OXSM, PDCD6IP, PP2D1, RAB5A, RARB, RBMS3, RPL15, SATB1, SGO1, SLC4A7, STAC, STT3B, SUSD5, TBC1D5, TGFBR2, THRB, TMPPE, TOP2B, TRANK1, TRIM71, UBE2E1, UBE2E2, UBP1, ZCWPW2, ZNF385D, ZNF860
Column: CAM4-8-4565-s002.xlsx-Table_S6-Unnamed_11
Caption: Prefectural University of Medicine. Their clinicopathological features are shown in Table 1 and Table **S1**  Click here for additional data file

Genes (298): A4GALT, ACO2, ACR, ADM2, ADSL, ALG12, ANKRD54, AP1B1, APOBEC3A, APOBEC3B, APOBEC3C, APOBEC3D, APOBEC3F, APOBEC3G, APOBEC3H, APOL1, APOL2, APOL3, APOL4, APOL5, APOL6, ARFGAP3, ARHGAP8, ARSA, ASCC2, ASPHD2, ATF4, ATP5MGL, ATXN10, BAIAP2L2, BIK, BPIFC, BRD1, C1QTNF6, C22orf23, C22orf31, C22orf42, CABP7, CACNA1I, CACNG2, CARD10, CASTOR1, CBX6, CBX7, CBY1, CCDC117, CCDC134, CCDC157, CDC42EP1, CDPF1, CELSR1, CENPM, CERK, CHADL, CHEK2, CHKB, CIMAP1B, CIMIP4, CPT1B, CRELD2, CRYBA4, CRYBB1, CSDC2, CSF2RB, CSNK1E, CYB5R3, CYP2D6, CYP2D7, CYTH4, DDX17, DENND6B, DEPDC5, DESI1, DMC1, DNAJB7, DNAL4, DRG1, DUSP18, EFCAB6, EIF3D, EIF3L, EIF4ENIF1, ELFN2, EMID1, ENTHD1, EP300, EWSR1, FBLN1, FBXO7, FOXRED2, GAL3ST1, GALR3, GAS2L1, GCAT, GGA1, GRAMD4, GRAP2, GTPBP1, GTSE1, H1-0, HDAC10, HMGXB4, HMOX1, HORMAD2, HPS4, HSCB, IFT27, IL17REL, IL2RB, INPP5J, ISX, JOSD1, KCNJ4, KCTD17, KDELR3, KIAA0930, KLHDC7B, KREMEN1, L3MBTL2, LARGE1, LGALS1, LGALS2, LIF, LIMK2, LMF2, MAFF, MAPK11, MAPK12, MAPK8IP2, MB, MCAT, MCHR1, MCM5, MEI1, MFNG, MGAT3, MICALL1, MIEF1, MIOX, MLC1, MN1, MORC2, MOV10L1, MPPED1, MPST, MRTFA, MTFP1, MTMR3, MYH9, MYO18B, NAGA, NCAPH2, NCF4, NDUFA6, NEFH, NF2, NFAM1, NIPSNAP1, NOL12, NPTXR, NUP50, OSBP2, OSM, PACSIN2, PANX2, PARVB, PARVG, PATZ1, PDGFB, PDXP, PES1, PHETA2, PHF21B, PHF5A, PICK1, PIK3IP1, PIM3, PISD, PITPNB, PKDREJ, PLA2G3, PLA2G6, PLXNB2, PMM1, PNPLA3, PNPLA5, POLDIP3, POLR2F, POLR3H, PPARA, PPP6R2, PRR14L, PRR5, PRR5-ARHGAP8, PVALB, RABL2B, RAC2, RANGAP1, RASD2, RASL10A, RBFOX2, RBX1, RFPL1, RFPL2, RFPL3, RHBDD3, RIBC2, RNF185, RNF215, RPL3, RPS19BP1, RRP7A, RTCB, RTL6, SACK1F, SAMM50, SBF1, SCO2, SCUBE1, SEC14L2, SEC14L3, SEC14L4, SEC14L6, SELENOM, SELENOO, SERHL2, SEZ6L, SF3A1, SFI1, SGSM3, SH3BP1, SHANK3, SHISA8, SHISAL1, SIRAL2, SLC16A8, SLC25A17, SLC35E4, SLC5A1, SLC5A4, SMC1B, SMDT1, SMIM45, SMTN, SNU13, SOX10, SREBF2, SRRD, SSTR3, ST13, SULT4A1, SUN2, SYCE3, SYN3, SYNGR1, TAB1, TAFA5, TBC1D10A, TBC1D22A, TCF20, TCN2, TEF, TFIP11, THOC5, TIMP3, TMEM184B, TMPRSS6, TNFRSF13C, TNRC6B, TOB2, TOM1, TOMM22, TPST2, TRABD, TRIOBP, TRMU, TSPO, TST, TTC28, TTC38, TTLL1, TTLL12, TUBGCP6, TUG1, TXN2, TYMP, UPK3A, UQCR10, WBP2NL, WNT7B, XBP1, XPNPEP3, XRCC6, YWHAH, ZBED4, ZC3H7B, ZMAT5, ZNRF3
Column: CAM4-8-4565-s002.xlsx-Table_S7-Unnamed_1
Caption: Prefectural University of Medicine. Their clinicopathological features are shown in Table 1 and Table **S1**  Click here for additional data file

Genes (9): ACOT7, CHD5, GPR153, HES3, ICMT, KCNAB2, NPHP4, RNF207, RPL22
Column: CAM4-8-4565-s002.xlsx-Table_S7-Unnamed_2
Caption: Prefectural University of Medicine. Their clinicopathological features are shown in Table 1 and Table **S1**  Click here for additional data file

Genes (223): ABR, ACADVL, ACAP1, AIPL1, ALOX12, ALOX12B, ALOX15, ALOX15B, ALOXE3, ANKFY1, ARHGEF15, ARRB2, ASGR1, ASGR2, ASPA, ATP1B2, ATP2A3, AURKB, BACC1, BCL6B, BHLHA9, BORCS6, C17orf100, C17orf107, C1QBP, CAMKK1, CAMTA2, CCDC42, CD68, CFAP52, CHD3, CHRNB1, CHRNE, CLDN7, CLEC10A, CNTROB, CRK, CTC1, CTDNEP1, CTNS, CXCL16, CYB5D1, CYB5D2, DERL2, DHRS7C, DHX33, DLG4, DNAH2, DOC2B, DPH1, DVL2, EFNB3, EIF4A1, EIF5A, ELP5, EMC6, ENO3, FBXO39, FGF11, FXR2, GABARAP, GAS7, GEMIN4, GGT6, GLOD4, GLP2R, GLTPD2, GP1BA, GPS2, GUCY2D, HASPIN, HES7, HIC1, INCA1, INPP5K, ITGAE, KCNAB3, KCTD11, KDM6B, KIAA0753, KIF1C, KRABD2, LIAT1, LOC728392, MED11, MED31, METTL16, MFSD6L, MINK1, MIS12, MNT, MPDU1, MRM3, MYBBP1A, MYH10, MYH13, MYH8, MYO1C, NAA38, NCBP3, NDEL1, NEURL4, NLGN2, NLRP1, NTN1, NUP88, NXN, ODF4, OR1A1, OR1A2, OR1D2, OR1D4, OR1D5, OR1E1, OR1E2, OR1G1, OR3A1, OR3A2, OR3A3, OVCA2, P2RX1, P2RX5, PAFAH1B1, PELP1, PER1, PFAS, PFN1, PHF23, PIK3R5, PIK3R6, PIMREG, PITPNA, PITPNM3, PLD2, PLSCR3, POLR2A, PRPF8, PSMB6, RABEP1, RANGRF, RAP1GAP2, RCVRN, RFLNB, RILP, RNASEK, RNF167, RNF222, RPA1, RPAIN, RPH3AL, RPL26, RTN4RL1, SAT2, SCARF1, SCIMP, SENP3, SERPINF1, SERPINF2, SGSM2, SHBG, SHPK, SLC13A5, SLC16A11, SLC16A13, SLC25A11, SLC25A35, SLC2A4, SLC35G6, SLC43A2, SLC52A1, SMG6, SMTNL2, SMYD4, SOX15, SPAG7, SPATA22, SPDYE4, SPEM1, SPEM2, SPNS2, SPNS3, SRR, STX8, TAX1BP3, TEKT1, TIMM22, TLCD2, TLCD3A, TM4SF5, TMEM102, TMEM107, TMEM256, TMEM88, TMEM95, TNFSF12, TNFSF12-TNFSF13, TNFSF13, TNK1, TP53, TRAPPC1, TRARG1, TRPV1, TRPV3, TSR1, TXNDC17, UBE2G1, USP43, USP6, VAMP2, VMO1, VPS53, WDR81, WRAP53, WSCD1, XAF1, YBX2, YWHAE, ZBTB4, ZFP3, ZMYND15, ZNF232, ZNF594, ZZEF1
Column: CAM4-8-4565-s002.xlsx-Table_S7-Unnamed_3
Caption: Prefectural University of Medicine. Their clinicopathological features are shown in Table 1 and Table **S1**  Click here for additional data file

Genes (70): ADGRG1, ADGRG3, ADGRG5, AKTIP, AMFR, ARL2BP, BBS2, CAPNS2, CCDC102A, CCL17, CCL22, CES1, CES5A, CETP, CFAP20, CFAP263, CHD9, CIAPIN1, CNGB1, CNOT1, COQ9, CPNE2, CSNK2A2, CX3CL1, DOK4, DRC7, FTO, GINS3, GNAO1, GOT2, HERPUD1, IRX3, IRX5, IRX6, KATNB1, KIFC3, LPCAT2, MMP15, MMP2, MT1A, MT1B, MT1E, MT1F, MT1G, MT1H, MT1M, MT1X, MT2A, MT3, MT4, NDRG4, NLRC5, NUDT21, NUP93, OGFOD1, PLLP, POLR2C, PRSS54, PSME3IP1, RBL2, RPGRIP1L, RSPRY1, SETD6, SLC12A3, SLC38A7, SLC6A2, SPMIP8, TOX3, USB1, ZNF319
Column: CAM4-8-4565-s002.xlsx-Table_S7-Unnamed_4
Caption: Prefectural University of Medicine. Their clinicopathological features are shown in Table 1 and Table **S1**  Click here for additional data file

Paper: PMC6712468
